Paper: PMC5775359
Source: Rummagene, which extracts columns of genes from supplementary tables. Genes are given as human symbols even where the study used another organism, and not in the table's order.

Column: 41598_2018_19526_MOESM3_ESM.xlsx-B_Related_to_Fig_2H-Gene_Symbol
Caption: curves on ZIKV-infected NPCs by qRT-PCR of viral genome copies (Fig. 2C, Supplementary Table **S1**)  Supplementary Table S1
Genes (89): CXCL9, MAP3K7, NOD2, AIM2, GAPDH, MYD88, SUGT1, CD86, MEFV, B2M, ATG5, IFNA2, CYLD, NFKB1, TRADD, CCL5, IFNA1, IFIH1, DDX3X, ACTB, TRIM25, IFNAR1, RELA, CXCL10, TICAM1, OAS2, MAP2K1, CTSS, PSTPIP1, IRF5, RIPK1, APOBEC3G, TRAF3, NLRP3, AZI2, CD40, IL15, PYCARD, IKBKB, IRF3, TNF, IRAK1, IL18, SPP1, RPLP0, NFKBIA, CARD9, TLR7, MAPK3, MAP2K3, PIN1, RIGI, MAPK1, TLR3, ISG15, CASP1, TLR8, CXCL11, HPRT1, CTSL, IL1B, MAP3K1, MAPK8, FADD, IL12B, CHUK, CASP10, IFNB1, JUN, CTSB, CXCL8, TKFC, IRF7, DHX58, MAPK14, IL6, STAT1, PYDC1, MX1, CCL3, TBK1, TLR9, HSP90AA1, TRAF6, MAVS, FOS, CD80, IL12A, CASP8
